Paper: PMC13694392 (part 2 of 8)
Source: Rummagene, which extracts columns of genes from supplementary tables. Genes are given as human symbols even where the study used another organism, and not in the table's order.

Column: 401_2026_3110_MOESM2_ESM.xlsx-S19-Microglia
Genes (99): CLU, DTNA, STMN1, NRCAM, NEGR1, NTRK2, ST6GALNAC3, RALYL, BEX3, LHFPL2, TMEM163, CCK, SYT1, BTBD8, PLXDC2, APOE, CREG2, ATP5F1E, PREPL, MAP1B, GABRB2, NEK10, MT3, CALY, CLCN4, SPP1, CHN1, DHRSX, SLC9A9, THRB, RTN3, GAPDH, MAML2, SPARCL1, DPP10, MT-ND4, SYT17, NPAS3, CLEC5A, HAMP, PPP1R9A, GFAP, ARHGAP6, RTN1, ANAPC16, ARPP21, COX6C, CALM1, RUNX1, IQCJ-SCHIP1, CKB, NSG2, DAB1, DYNLL1, UBC, OLR1, MT-ND3, GABRB3, KCNIP4, CACNA1A, CDK6, TBC1D5, CYFIP1, SERPINE2, CALM3, ATP5IF1, KIF5C, GRIA2, ST8SIA4, ENOSF1, HDAC9, UQCRB, VSNL1, PEBP1, CPED1, NECAB1, NRGN, ZBTB16, RBFOX1, HLA-B, TENM2, DNM1, SLC1A2, NIPAL2, UCHL1, OLFM1, MICOS10, NRXN1, GPM6A, SLC38A2, LRRC7, MT-CYB, SNAP25, CHGB, ATP1B1, CSMD1, PKM, SMIM35, TMSB10

Column: 401_2026_3110_MOESM2_ESM.xlsx-S20-Astrocyte
Genes (580): ASB3, CABLES1, PLEKHH1, KATNAL2, TMTC2, DST, KLF12, FGFR2, NPL, ACSS3, SFXN5, PDE3B, NECAB1, EGLN3, CLIP1, TNRC6A, ADGRB3, JAKMIP2, NTRK3, PRDM16, IDS, PTK2, PRKG1, SPTBN1, ATP2B1, GLI3, RYR3, PTPRG, PNISR, AHCYL1, NFATC4, ACSBG1, ZHX2, NRGN, TJP1, HECTD4, TTC28, ADARB2, DCLK1, GSTM5, MAST4, PDK4, SLC9A9, MEGF10, ABLIM1, GRAMD1C, GLG1, DOCK7, TRAK1, FYN, LGI1, MPDZ, TMEM14B, ECE1, COL27A1, PON2, ACTB, ATG7, CAPN2, FAXDC2, HS6ST3, LCOR, PLEKHA6, MID1, CACNA2D3, NCAM1, SLC39A12, IRAG1, PPFIA2, SELENOW, CTDSPL, ESRRG, DYM, TOM1L2, KLHL32, GRM3, ZNF846, DLGAP2, LRRC4C, CHST11, CYP2J2, EYA2, DNM1, UTRN, PLIN5, BNIP3L, FGGY, PDE8A, SH3RF1, CGNL1, CRADD, MT-ND3, CHD9, MEGF9, ARHGEF26, FBXL16, RFTN2, ADAMTS17, PHF21A, RFX7, RIN2, CELF2, PDE4B, F3, ATRNL1, ZNF521, DLC1, KIF13A, NHSL1, PHACTR3, CARMIL1, KCTD8, LRP4, TCF12, TPD52L1, SLC15A2, WDFY3, ANK2, CFAP54, RYR1, MAGI2, AHCYL2, ZHX3, MCPH1, SLC29A4, EML6, SGK3, FGD6, SAMD4A, ST6GAL1, IRF2, ATP10B, SDC4, BBOX1, POU6F2, CADPS, MEIS2, HGF, DRC8, NWD1, CSGALNACT1, PHF21B, KIAA1755, ACIN1, YTHDF1, SOX6, PLXNA2, DDX17, NPAS2, FTO, MT-CO3, AK3, DGKG, SRGAP1, LPIN1, ZNF518A, CCSER1, CAMTA1, STXBP5, MACROD2, RORA, ZBTB20, TENM2, PRKCA, PNPLA7, TBL1XR1, NEDD4L, FOXO1, SYNE1, SLC4A10, PDZRN4, TPST1, RAD51B, TRIM9, ERBB4, SOBP, RPTOR, SGCZ, SLC5A3, SOX5, KCTD13, IMMP2L, PTPRD, TUBA1B, WDR70, MGAT4C, FABP5, TCF7L2, SLC25A48, ARNT2, MT3, TPCN1, LMNTD1, KCNIP4, SMYD3, PDZRN3, GRID1, GRIK2, CEP112, SDC2, ACOT11, SUN2, SLC35F1, SLC2A12, VSIR, NAV3, BAALC, SLC39A10, PLCH1, FMNL3, FOXN3, CCDC30, CADM1, CEP85L, ZMYND8, ARID2, FBXL17, RALGAPA2, CDKL1, BCKDHB, EXOC4, FXYD6, LPP, EPC1, RANBP3L, SPON1, MAML2, SGIP1, GNAS, PCSK5, MTSS2, BICD1, REPS1, OTUD7A, XKR6, BCL2, PFKP, ARRDC3, GPM6A, KCNMB2, SLC4A8, RFX2, DGLUCY, SOD2, ATP13A4, SON, TCF4, SYT4, PARD3, ACTG1, FREM2, GALNT16, GRIA2, ITPKB, TIAM2, SYT9, ACSS1, WASHC1, PRKN, NCDN, RPL41, ZC3H12C, CACHD1, DPF3, MRPS6, FGD4, STARD13, DNAH7, LCNL1, CAMK2G, EEF2K, HIP1R, PREX2, NKAIN3, VWA8, CPQ, PLCG2, CRLF1, COLEC12, TMEM135, RBMS3, RTN4, RPL5, PRH1, PTPN4, GPC5, MEIKIN, PPP3CA, FAM171A1, NAV2, A2ML1, JARID2, ATP6V0C, RPS6KA2, CAMK2N1, CALM2, C10orf90, UTY, CACNB2, FAM120AOS, MED12L, MRAS, STXBP5L, SALL3, ZFAND3, PLXNB1, SFPQ, ADGRL3, FMNL2, MERTK, DNM3, UBR5, PDGFRB, YWHAB, WIF1, FNBP1, PEBP1, PTBP2, TRPM3, PPP2R2B, SEL1L3, DDAH1, NFIB, LRP1B, SLC7A11, LRMDA, ABCA1, CAPS2, OSGIN2, NR3C2, TAOK3, SLC22A23, FBXL7, PSD2, GLCCI1, ADAMTSL3, SNAP25, FAM184A, MT2A, TRPS1, SLC25A18, LRBA, CALM1, ZFPM2, ASTN2, DAB1, EFNA5, ZNF680, CALM3, ACACB, FAM13A, CPEB3, ARHGAP24, CD38, AFF3, DENND1A, BCAS3, SFMBT1, SLC24A3, FAM168A, ZFHX4, VEGFA, VSNL1, NEO1, MAP4K5, CFAP47, S100B, RPL13, CASKIN1, FER, CAMK2A, ADCY2, SIRAL2, ARHGAP42, CTSD, GPAM, CMYA5, PHLPP1, WFS1, SLC2A1, NADK2, BCL6, COL5A3, LUC7L2, ARHGAP31, DNAJC6, UCHL1, PDE4DIP, CHDH, GLIS3, DOCK1, RGL1, SGTB, EYA1, CDH20, PRKCB, NEBL, SOX13, RFX4, KIAA1958, GRK3, SGK1, HS3ST5, PDGFC, NDRG4, GABRA2, USP34, AQP4, OSBPL3, ARID1B, SFMBT2, ASAP1, ADCY8, UST, NRG3, ERBIN, MSMO1, CSTPP1, ACP6, CLASP1, SYT1, NFIA, CCDC144A, TGFBR3, MFGE8, FHIT, TNRC6B, RGS20, ASPH, FTH1, TSC22D1, PBXIP1, FLRT2, FGL1, SAFB2, NUMB, CEP350, ADRA1A, SEPTIN7, MT-ND4, MGAT5, SPARCL1, SLC44A2, OPHN1, SACS, KAZN, OGFRL1, TUBB4A, ARMC2, TRIO, GABRB1, GRIN2B, RTN1, FAM13C, LHFPL6, ZBED5, PPP2R3A, MFSD11, DOCK3, YAP1, CREG2, MKLN1, DOCK4, ARAP2, PARD3B, CHN1, NOL4, RERE, HPSE2, ELAVL4, PDE3A, RIPOR2, PPP4R4, AQP1, ZSWIM6, RGS6, ATP1B1, NRXN1, CCND3, MAPRE2, NCOA2, MSI2, AGBL1, MAP1B, AUTS2, ALCAM, SGCD, C1orf21, ANGPTL4, ENC1, BRINP3, MAP3K5, NPFFR1, SERINC5, SORCS2, CADM2, ZNF98, DRC11, NCKAP5, ARHGAP26, ATP1A1, MICALL2, MT1X, TMT1A, SASH1, SORBS1, PTCHD1, EGFR, PCDH9, VAV3, KANSL1, CREB5, IGSF11, HIF3A, PDSS2, PAPLN, BBS9, TNC, STX16, LGR4, KAT2B, MAGI1, MT-ND4L, CACNA1B, LRRN1, PEG10, GPHN, SRGAP3, RFX3, PLD3, FUT9, PRUNE2, LARGE1, SLCO1C1, TAFA5, NBPF19, LCORL, TOX, SEC62, PDE7B, MCC, ATG10, EHMT1, SPECC1, SLC1A3, KIAA1549L, SNTA1, TSPAN7, TBC1D5, KCNB1, LSAMP, KANSL1L, CIRBP, CTNNA2, SLC39A11, ZNF804B, DLGAP1, NT5C2, KCNJ10, CRB1, ITSN1, REV3L, TEAD1, MAPK10, PCDH7, DPYSL2, CDK5RAP2, KCNMA1, NFAT5, PLEKHG1, CTNND2, BOC, NCOA1, FKBP5, MAPK4, WWC1, TXNIP, PACRG, SH3PXD2B, IL17RB

Column: 401_2026_3110_MOESM2_ESM.xlsx-S20-InNeuron
Genes (80): RASGRF2, MT-ND5, GAP43, ADARB2, EGFR, CALY, LRRC4C, DDX24, BCL11A, SLC27A6, LSAMP, FLRT2, CDH9, NETO2, MRPL41, EPB41L2, AHI1, GABRG3, DMD, PROX1, TMEFF2, DOK6, CUX2, MT-CO2, PACRG, PLP1, ADAMTS19, COBL, VSNL1, SNRNP70, PCDH9, DGKG, MT-ND1, MT-CO1, CIRBP, GPSM2, SPARCL1, MT-ND2, RPL3, PLCH1, TCF25, MT-ND3, KIAA1217, MT-ATP6, CCNH, CADM2, DOCK10, MT-CYB, SOX6, PDE1A, RGS7, PHACTR1, WLS, MT-ND4, PCSK5, MT-ATP8, MT-ND4L, KANSL1, CPNE5, CRYAB, KCNT1, MT-CO3, FBN2, NFIB, GRIK3, NFIA, LRP8, TNRC6A, PLCB1, KIF26B, FRMD3, PLXDC2, SNTG1, KLF5, ROBO2, ANTXR1, TRPS1, ERBB4, MBP, GRIA4

Column: 401_2026_3110_MOESM2_ESM.xlsx-S20-Microglia
Genes (24): ASAP1, PTPRG, STAMBPL1, MTSS1, BCL2, SNCA, MRC2, SH3RF3, TBXAS1, ACTB, CACNB2, GRAMD1A, RBPJ, H2AC6, PTK2, SMIM35, SDK1, CYFIP1, HIVEP3, KANSL1, NRG3, OXR1, BANP, NAALADL2

Column: 401_2026_3110_MOESM2_ESM.xlsx-S20-OPC
Genes (95): CA8, TAFA1, GPR158, CDKN2A, RYR2, SPATS2, TARDBP, CSMD1, CNTN3, NRGN, RHOQ, SETD4, EPHA6, ADGRB3, KCNH1, PDZD2, NDUFS2, KANSL1, OLFM2, NDUFB9, ANKRD13A, PLEKHH2, GOLGA8B, LIMCH1, FKBP5, KCNIP1, TCHP, POGLUT1, PIKFYVE, ERBB4, RALYL, MT-ATP6, ZNF727, SLITRK2, DHX33, MAP7, MT-CO3, RPL13, APOE, ABLIM3, KCNQ3, SNRPD1, MT-ND4, SRRM2, PARD3, CPLANE1, DPYD, ENC1, BIVM, GOLGA8A, MT-ATP8, NPAS3, GABRA1, MT-CO2, SORCS2, BPTF, SAMHD1, IFT38, CSMD3, FBXO31, NCAM2, C16orf95, C1QL2, SYT1, TMLHE, GAS7, USP6NL, SUN1, AHSA1, GOSR1, RAD17, MT-ND3, TASOR2, FGF14, MT-ND2, MT-CYB, CACNG4, SETDB2, ASTN2, ZNF10, SEZ6L, CALN1, SFPQ, NEFM, RIGI, DLG3, ZNF84, PCDH9, NRXN3, GATC, ABTB3, SMOC1, CAMK2A, KCND2, LRRC37A3

Column: 401_2026_3110_MOESM2_ESM.xlsx-S20-Endothelial
Genes (20): ANKRD44, PARD3, RBM6, LDLRAD3, PCCA, RHOJ, SBF2, DHRSX, ITPR2, ARHGAP31, TCF12, LRMDA, KDM6A, ZCCHC24, ARHGAP42, ZBTB20, ELF1, GRAMD2B, EXOC4, DISC1

Column: 401_2026_3110_MOESM2_ESM.xlsx-S23-AD-A152T_vs_Control
Genes (1342): IFNGR1, CLU, IP6K2, SRP54, FBXO2, ZBTB4, UBE2I, VTI1B, NECTIN3, NOL7, SEM1, PDE5A, KATNAL2, BOD1L1, ADD1, TMEM50B, HSPA1B, RPL37, BCL7C, DNAJB2, YWHAQ, EIF4H, PCNX1, TTLL9, INTS6, ANKS6, PAAF1, LYRM4, IFT88, ZNF652, TAFA2, TIMP2, DAB1, DGKB, UNC79, FER, CEP164, DCAF16, RPS14, CTPS2, NCK1, PPIA, ACTG1, SCN1A, ENOSF1, PLBD2, HSBP1, KMT5B, ATP6V0E2, PRIMA1, TTYH1, USP33, TOP1, USP13, CFAP20, GON4L, MGST3, GOLGB1, NFKBIZ, KIF1A, FAM221A, LRRTM4, APBA2, ACTR3B, NADK2, SHISA7, SYNRG, KHDRBS3, ARMC8, FARP2, TUBA1A, HADHB, RPS27, B4GALNT4, RPS3A, SLC4A10, PTPN23, LDB2, NPDC1, KCNH8, ATP6V0D1, NRIP1, GRIK4, PLGRKT, TRPM6, WAC, SF1, DHX9, RNPC3, ACAT2, TBCD, PIK3C3, MIA3, YJU2B, TJAP1, GOSR1, NAALAD2, TLCD4, EDIL3, CD82, ROCK2, NCKAP1, KCTD16, PER3, CCDC47, PRIMPOL, LENG8, JUN, HSPA1A, S100B, GREB1L, SCN8A, HMGN1, NRXN2, COPE, CDH18, PAN2, NFYC, PADI2, SLC12A9, LDB3, CAPRIN1, BTAF1, PRMT7, TFCP2, RAPGEF3, PTK2B, PLS3, RBM10, DCXR, MVB12B, PTOV1, ZDHHC11, SELENOK, ZNF189, PPP2R3A, CADM4, PLCL1, EVA1C, SEPTIN4, ECHDC1, NRBP2, TCP1, RPS3, NELL2, PIGT, DTX3, HNRNPH1, LATS1, CHP1, LRIG1, RPL15, LAMTOR1, PET100, SRPRB, PRKX, GRIA4, ARL13B, SLC25A37, CDK5RAP2, ZDHHC5, RYR2, MBNL1, EXOC6, IQCJ-SCHIP1, STRADA, COA5, KAT2A, RNF213, GPR155, VAMP2, LZIC, TSPAN3, RNF157, RPS2, FAM50A, COPA, HPN, RPL22, IPO13, NFIX, EPB41L5, BCAS1, FDFT1, SNX18, BSCL2, SEPTIN8, POGZ, MLF2, SOD2, CSNK2A1, AMOTL2, CADPS, DIP2A, NDUFB5, EPHB2, GOLGA8A, ACTN2, FRMD4A, CHRM5, RHBDD2, NDUFB4, BEND6, CEP350, SPAG16, USP36, EIF2AK4, GSTK1, DGUOK, SCN2A, SGPL1, TCAIM, CCDC7, PCSK1N, POC1B, CHSY3, CNTN1, GTPBP4, UTP20, NFIB, SEPTIN2, SAMD4A, BLZF1, EP400, ZCWPW2, SEMA3C, TMEM258, CAMK2D, CDR2L, BANP, ZZEF1, RAPGEF2, UQCR11, SMARCB1, TOMM20, IDH2, EFS, ARL2BP, PEPD, ADCY3, SLC35B4, SSBP2, WWOX, MT-CYB, HMGXB3, NALF1, DGKI, GOLGA4, CAPS2, FOLH1, AHI1, PRDM2, LDLRAD4, TXNRD1, SBDS, PLXND1, ATRNL1, CCDC12, EMC10, LANCL2, CTTNBP2NL, AP2M1, LMO7, RTF2, PCLO, ZNF789, CSTPP1, HEPACAM, DDX18, POLI, BAZ2B, PPP4R2, PURG, USP15, TESK2, CTTN, SIRPA, FAM234A, NRXN1, PIK3CA, NAF1, ARIH2, DRG1, ITGAV, IGF1R, NSFL1C, PIEZO2, VTI1A, TENM2, ZMIZ2, ELMO1, TBC1D17, CYBRD1, RHOBTB3, GAS7, SSBP3, ACOT7, KNOP1, AGPAT3, LPGAT1, NCBP3, LITAF, CCSER1, AGMO, RAD21, NUCKS1, FNTA, PTN, KCNIP4, SEMA6D, PHF2, TMEM219, MAP3K4, PSMD14, PLEKHM2, RHOB, SOD1, WDR41, MYH10, ANKRD26, DLGAP1, SEMA3B, AMER2, SHMT1, PEX5L, STAT2, TRIO, CRB1, PROX1, SMYD3, AIG1, THBS4, WASHC1, CSGALNACT2, KHDRBS2, HCN2, FNBP1, NOS1AP, STXBP5, RPS18, PYROXD1, BBS2, TMEM165, RPL18A, KDM5C, ADAM19, WDR45B, ACTR10, FAM177A1, NLGN3, SPCS3, EYA3, PSEN1, PSIP1, EXOC6B, ACP1, C9orf72, C14orf132, TRPS1, CD9, WBP2NL, LMO3, TPGS2, CDC42BPB, DDX5, ME1, EHBP1, TRAPPC12, EIF2S1, PTBP1, GLRB, TSC22D2, KRABD5, ITGB3BP, CNOT9, CTTNBP2, GABARAPL2, NR6A1, DKK3, RCL1, SLC25A23, RNASE1, ACACB, DLD, LMTK1, MAP1B, SYT1, STX2, ZNF676, SEC14L1, RIMS2, PPP3CA, NECAP1, UBE2J2, PI4KB, EIF2AK1, CEP63, ACAT1, EZH1, TMEM128, SUPV3L1, DMAC2L, GRIN1, THRB, LARP7, NDUFAF6, C2orf68, PLEKHA5, CRELD1, PTPRS, SH3GL2, PLCG2, ADARB2, RUNX1T1, CACNG7, MT-CO2, GALNT2, CCNI, CYP51A1, BCL2, USP31, MED24, B2M, SEC22B, DYNLL1, DNAJC13, PSMD5, ADAMTSL3, EPRS1, CHST3, ZC3H12B, PRKCE, TSEN2, NAP1L3, CNP, PFDN1, USP25, CBX6, STXBP5L, LYST, CLIP4, PLEKHA3, MAP4K3, RPL10A, RBM3, RPS4X, CLSTN2, HSPA5, RBM25, ATG4B, PLPPR1, YAE1, POLR2F, TEF, QDPR, TANC1, MCRIP1, CEP192, APLP2, LMBR1, PIGF, SLC17A5, CTSL, RASAL1, PARD3B, EFCAB14, CREG2, ENC1, TMSB4X, CALM1, CDK2AP1, EIF4E2, TMED8, DST, C1orf122, CALU, RRBP1, HSD11B1, NLGN4X, JAM3, CCDC136, MAZ, PRMT1, KANSL1L, CDKL3, CCDC82, SPATA22, PSMA4, SLC39A11, ASPA, H2AC6, ZSWIM6, PPWD1, ZNF236, LTA4H, RSPRY1, CHMP4B, PDXK, ABAT, SPEN, AKAP9, LYRM7, ADAMTS19, NCS1, IFT122, ADNP, BBS9, BRD2, CDH8, SRP14, PRMT3, EVL, C5orf15, CTNNA2, CETN3, ATOX1, ORC5, NINL, CMTM5, AMZ1, SH3BGRL2, PDCD6, EVI5L, SEC11A, CORO2B, BACE1, DDX55, NFIC, INTS7, SRP9, UACA, POR, WASF2, DHX57, SNX3, ITPR2, RPL17, PEBP1, CAT, AQP4, LTAP1, ZNF577, IL3RA, SLC35E3, PCDH17, DAPK2, RANBP9, EIF1AX, LCORL, NSUN6, SLC13A3, HMGN2, UBR1, BEX2, OLA1, BCKDHB, NEDD8, MTM1, CNKSR2, EEIG1, TWF1, RPL30, TMEFF1, NIN, MDM4, MYO18A, MAP3K11, FAM217B, GNA11, INTU, GGT7, WDR6, OLIG1, ZNF529, LAMTOR4, HYDIN, CHL1, NKAIN1, DBT, HTRA1, CWC15, RNF214, MT-ND2, STX16, GRM5, AFMID, NMT2, RBM28, RARS1, PTPRK, LARGE1, NAALADL2, LEMD3, PIGU, WBP2, TYW1, DCAF6, SUB1, FBXO7, ANO10, CDH2, TP53BP2, TBC1D2, SNRNP70, SLITRK5, HSPE1, OTUB1, MT-ND5, MGAT3, PDS5B, PTPN12, CWF19L1, MPHOSPH10, ZBTB7A, TMX1, RPL34, EFCAB13, PPP1R3E, TMBIM4, MTX2, RNF145, RAPGEF4, VPS37B, SATB2, ZNF417, NBEA, HSPA9, RPL6, ZNF544, TIAM1, CLMN, COX6B1, PTPA, ZNF337, DENR, SLC25A40, ZNF146, NPTX2, TMEM175, NASP, ATP6AP1, FOCAD, SPOCK3, TNNI3K, PSD3, RPS27A, ADAP1, ZFTRAF1, MT-ATP8, USP4, CFL2, GFPT1, FN3K, ATF4, OSBPL1A, GRIA3, RHBDL2, CAPNS1, PRKCI, SNX2, TMEM151A, GREB1, RUFY2, CUL2, PRPF3, PPA1, ZMAT1, PRH1, DYNC1I1, SLC25A29, PDK4, GATAD2B, CCSAP, CEP44, TBC1D9B, MKLN1, ADSS2, STIP1, APOE, GRIN2A, CPE, SLAIN1, TCAF1, MYO9B, RPL9, PSPC1, ATP11A, FADS1, ACSL1, CYSTM1, YME1L1, MACROD1, MOB1A, INTS1, PIP5K1A, RAD54L2, PEG10, AIMP1, PDIA6, TM7SF3, RNF152, NAA20, BAALC, MOBP, AKT2, NME9, PPDPF, UPF2, TMEM168, GDI1, LDAH, LRRC37B, MEF2D, CASK, CNOT7, CCDC102B, RPS6KA5, JAK1, PGAP2, SUPT3H, NRCAM, GIPC1, BCO2, COX7A2L, TMEM14B, MAP2K4, CPLANE1, GPATCH2, NEGR1, SYT14, APOLD1, CDH20, SETD2, ATG3, GTF2H5, DUSP22, OSBPL5, VAPB, INPP4B, ATP6V1D, IFNGR2, TM7SF2, FBXL17, DHTKD1, DCC, BTF3L4, TNIK, ARPP19, AEBP2, ACAD10, MPC1, OSTF1, MINDY2, ATP2B4, SIAH1, RALGAPA2, NDUFA5, RNF34, PHACTR1, FAM53B, MAPKAPK5, BLTP3A, ASPHD1, DDIT4, HP1BP3, NRG3, PNPLA7, ATP5PF, HSPH1, SORL1, G3BP2, MAP3K7, ZXDC, ACADM, PRKRIP1, CAPN3, MAGEH1, AKAP7, CDC42EP1, MSANTD2, RUFY3, ATP2B1, ZHX1, KLHDC2, ARFGAP3, BDP1, SFPQ, GID8, TKT, MPDZ, TLN2, SRCIN1, FOXP1, SQLE, SESN1, ADAM9, MPP2, PNISR, ROBO2, FAM168A, NTNG2, B4GAT1, LGR5, ABLIM2, GNE, TMEM117, SPATA13, CRIM1, ASTN2, ARHGEF12, ALDH2, TRPC1, CACNA1A, LRRC69, DISC1, SLC38A6, SPECC1, GTF2H2, PHF12, GIGYF1, ATAD2B, NUS1, UBE2Z, KLHL42, GDPD1, BABAM2, ILF3, MINPP1, SGTA, ACAA1, SFMBT2, SLC4A7, TSPYL2, RBFOX1, DBF4B, FAM13B, SMIM7, DSTYK, ARMC1, ACER3, RPAIN, KLHL3, TRMT112, SLC22A23, CRKL, FBXO33, DPP10, DOCK7, NUP93, CAPRIN2, ERCC5, PRRC2C, CDC27, MAIP1, HS6ST3, ANKRD36C, PIK3C2B, ZNF10, EIF4G3, ITPR1, C1D, SERGEF, FUT8, SYN1, SLF2, ZBTB18, RNMT, FZD3, TMPRSS5, RASGRF1, ZNF208, GDAP1, RAB22A, MAN1C1, R3HDM1, SHANK3, RABGEF1, HMGCR, KLHL28, SMIM13, RPS24, BEX4, TRIM13, HINT1, SUN2, FRA10AC1, NSRP1, SERINC1, HDAC9, EIF3J, PTPDC1, SH3RF1, OPCML, FAM171B, GPBP1, SS18L2, CDK12, CYB5R4, SELENOT, ADGRL3, TF, R3HDM2, YWHAH, ARL2, BMPR1A, HNRNPL, ZNG1B, SENP5, PNMA2, GNG7, TCFL5, KATNA1, CTBP2, ZFC3H1, ZFYVE28, UBE2E3, RFX3, FGF14, TPM4, ST6GALNAC3, NFKB1, GFAP, SMAD1, ARHGAP32, SLC9A6, ABI1, SARNP, FLNB, LIN54, ATP8A2, SLC36A4, SAE1, NUP210, ANKRD13D, SLC35F3, ABCB9, MDGA2, FGGY, NOMO1, UBL3, KMT2A, CLIP2, CSMD3, PPIG, UNC5B, ZNF682, GLMN, KIF13A, LHFPL6, RNF19A, ZFYVE16, HNRNPLL, KLK6, FKBP5, RPN1, MSI2, BPTF, PRDX3, NFKBIA, MYO15B, ATP6V0B, ELAVL3, SCD5, CSTB, HDAC5, MT-ND3, DAAM2, LTBP1, HSD17B12, ZMYM1, SEMA4B, ARL14EP, MAN2A1, PPP2R2C, ZMYM5, TM9SF2, UBR5, MT-ND4L, CSMD1, ICOSLG, SAMD4B, EHMT2, MCF2L2, LRRC1, EIF1, FAM131B, GNG10, GTF3A, AGPAT4, OXR1, BEX3, CD63, CIZ1, DNM1, TRAFD1, IDE, NDUFAF5, JAK2, RAD50, TMT1A, ANAPC16, SERP2, SH3GL3, CSNK1E, CHGA, BCL7A, TOX4, APOD, PABPN1, IFRD1, METTL9, PLD3, ANLN, SELENOM, ATP5F1E, CEP85, UBAP1, COX7A2, ICA1L, SDF4, PRPF38B, FTL, ABHD2, SIK3, ZNF140, KCNIP3, FKBP4, TAMM41, STRN, DNAJC19, ZFYVE9, CKAP5, TNPO2, RAB40C, CEP126, INSIG1, SNTG1, SETD7, DUT, PMPCB, MGA, PSMD1, SORCS2, SNRK, MSMO1, SH3BGR, ANO4, ESF1, GPHN, MDN1, PPP1R14A, PAG1, IRAK1BP1, ULK2, TTL, PDE8A, NKTR, CHSY1, SRP72, SNTB2, TMEM230, SLC12A6, MPHOSPH8, USF2, TRIP11, ZDHHC13, PPP1R16B, B3GAT3, HACD1, C2CD5, KALRN, PAQR6, ZC3H13, TRIM27, CCT8, LPIN1, KDM4A, WWP2, PLEKHH1, ZNF585A, ERC2, PRKCQ, DRAM2, TMEM235, SLC38A2, KATNIP, RCC1L, TMOD3, ADAM15, SEPTIN7, PPP2CB, PMP2, SAMD8, MID1IP1, METTL6, STMN1, CFL1, UCHL1, PAFAH1B1, PLEKHG3, GAMT, SLC38A1, CHRM3, PLP1, TRAPPC13, SLC6A15, SETD3, PIP5K1C, SMIM14, LRRC8B, RNF10, CCDC30, CD200, ANKAR, IFI16, PFKL, CDKL1, KEL, MCM3AP, KCNQ5, LPAR1, FDPS, ARHGAP12, SAT2, MT-ND4, CDK17, ZFHX3, EPB41L1, FIG4, ZSCAN26, RPS28, KCND2, SEC11C, GPM6A, GLS, CCZ1B, MRFAP1, RALYL, UBTF, ZC3H7A, TRIM66, METTL16, RC3H2, SLC8A1, SPOP, GOT2, TTC21B, ZNF445, CD81, AUP1, NAV3, ROGDI, PRKN, PPID, CIRBP, EVI2B, CBR1, CCNL2, GLDN, NBN, ENOX1, RTF1, TP53TG5, MSRA, RB1, ZNF135, DHCR24, CA2, SLC35A1, HHATL, ERCC6, FNBP4, RORA, TANC2, AJAP1, ADAM23, MRPL33, FCHSD2, RBX1, RRP1B, ZNG1E, CDRT4, UBE2G1, RHOQ, RFFL, SYNE1, RPS6, TLE4, NBPF12, FUT9, NAPEPLD, COPS3, ZNF727, PPP2R2B, SLC2A13, SRRM1, STOX2, KDSR, FAM8A1, ABHD17A, ST3GAL5, CMC2, SEMA4D, FLOT1, SLC27A1, GARRE1, STARD3, BRSK1, NUDCD2, SYNGR1, YTHDF1, PCBP4, ATP6V1C1, SCOC, PLEKHB2, NPAS3, BAG6, SC5D, MRAS, ALAD, FAF2, MYT1L, ACADVL, UQCRC1, CDIN1, LUC7L2, PARP6, MYEF2, MFSD8, RIN2, SPATA6, LRRC4B, C18orf32, ATF6B, ADORA1, ZBED11, HNRNPA2B1, TALDO1, KMT2B, ELP3, ZNF514, AACS, ISCU, RC3H1, LUC7L3, CILK1, NAV2, HIVEP3, PHACTR4, PCYOX1, CLCN4, SHISA4, TECPR2, GRIK2, CERCAM, SELENOW, SPCS2, RIOK3, MICOS10, MEF2C, MTX3, COG6, MT-ND1, VKORC1L1, SPESP1, NUP210L, HIP1R, LACC1, VPS29, LRRTM3, CCDC171, VAMP1, LAMA2, SRSF5, BRCA1, USP28, CNDP1, KCTD8, SLC31A2, SLC20A1, FAM229B, SNX1, SLC66A2, ALDH8A1, DDHD2, RCHY1, WDR17, ZNF302, BBS7, PNPLA6, RGCC, ZNF713, LPCAT2, ERGIC1, CLEC16A, SNX9, KIF5B, TFEB, SMARCAD1, NUP98, GSTA4, UBE2V1, KDM2B, CALM3, RPS5, GCC2, RPL38, BET1, ZNF568, MOG, TVP23C, GABPB2, PLCXD1, TRIM2, SPP1, TIAM2, MAP6D1, SEC14L5, RNF8, ST3GAL4, MAP1LC3A, HYCC1, NFXL1, FBXO22, ZNF780B, RPL7, SLC7A14, THUMPD2, H3-3B, CHCHD6, FAM228B, PATJ, USP42, SLC9A9, TSGA10, PHLDB1, FRRS1L, ZNF84, C6orf62, RBBP7, INPP5F, BMP2K

Column: 401_2026_3110_MOESM2_ESM.xlsx-S23-Sporadic_PSP_vs_Control
Genes (267): GPM6B, GRID2, MDGA2, SMOC1, RPS27, ARL17A, RBFOX1, APOLD1, ZKSCAN1, PIK3CB, RPS18, NEFM, THBS2, EEF2, NCKAP5, NKX6-2, NDRG1, VEZF1, FTH1, PITPNC1, CLU, MT-CO2, NAALADL2, MAGEC3, SORCS2, LAMP2, B2M, RYR2, DAB1, TMTC4, RPL26, SGCD, PLCXD1, RABGEF1, FERMT2, RPLP1, PDE6B, RPL38, DAD1, RGS7, CORO2B, PTGES3, RPS15A, TMEM108, TTYH2, SGK3, RBM48, UBE3A, ADAM19, CPEB3, GPR37, SLC8A1, GABPB2, YWHAG, RGS4, POLR2F, CREG2, PDK4, BTF3, NEGR1, ATP1B1, MVB12B, RPS29, HNRNPH3, HBP1, ST18, PRR18, RPL30, TMPRSS5, FKBP5, ZFPM2, CCP110, EIF1, RPL10A, SRSF5, HSD11B1, PAPOLA, SYT4, HSPA8, RPS26, RPS7, RPL10, PTGDS, NELL2, RPS27A, RPS16, CHORDC1, SLC38A2, DDX5, RPS21, RPL41, RPL28, ACTN2, CDKL1, SNRNP70, P2RX7, MT-CO3, SLIT2, VSNL1, DOCK5, UBE4B, RALGDS, SELENOW, DBNDD2, GAS7, PGRMC1, RPS5, PSAP, DPYSL5, MAP4K5, PLCG2, SNAP25, CHDH, SELENOM, PPP4R2, PAFAH1B1, PIDD1, MEF2C, CAMK2B, SCN2A, FARS2, RPL11, CHN1, APIP, RPS19, CSMD1, GNAI1, PLP1, MARCKSL1, RPLP2, ATG4B, PNPT1, EFHD1, PNISR, XYLT1, SLCO3A1, RPSA, WIPI1, MT-ATP6, UBB, RPL21, LIMCH1, OCLN, RPL19, ZNF609, LRP4, ZFYVE28, DSCAML1, SVEP1, LDB3, RPL13, STMN2, RPS28, TECPR2, ROR1, RPL18A, SYT14, TLN2, FIS1, RPS2, MRPS6, TMEM59, SEPTIN8, RAB6B, CTNNA1, GREM1, UNC5C, RPL23A, AGPAT4, GPRC5B, LIFR, NEFL, ANKRD18A, NFKBIA, RIMS1, MT-ND1, CREB5, TCF7L2, PCLO, AMER2, PDE4D, WDR44, SORL1, MID1IP1, H2AC6, PIEZO2, SMG9, RPL7A, NAP1L2, DCLK1, RPS15, FRMD4A, RGCC, MICU3, CDC14B, ADAMTS19, SCD, DLC1, CADPS2, BASP1, PHGDH, CRYAB, ENOSF1, NUAK1, MAT2A, FRMD5, CST3, INPP4B, ARHGEF3, MT2A, HSPA1A, EVI2A, GABRB2, PHYHIPL, CD9, ZNF652, QDPR, RASGRF1, CXXC4, RPL18, RASGRP3, SGK2, RPS12, ROBO2, PWWP3A, SPP1, SUN2, MYH14, SSBP3, RPS6, BABAM2, TRPC5, DAPK2, PSD3, PLEKHH2, SLAIN1, DPP6, TPT1, TCEAL7, HP1BP3, SELENOP, CENPP, KLF15, LUC7L2, CA2, TMT1A, CD81, MACROD2, RNF220, FGF14, CALR, INSYN2B, MFAP3L, KALRN, GRIK2, TAFA2, MT3, ATRNL1, APOE, SYT1, BTBD8, ZNF536, CAMK2N1, OAZ1, HIBADH, GPI, TRIO

Column: 401_2026_3110_MOESM2_ESM.xlsx-S23-PSP-A152T_vs_Control
Genes (1265): PPP1R14A, HEY2, ATL3, HSPA2, POC1B, FAM53C, TMC6, RAD50, ST6GALNAC3, LHFPL6, VPS33A, SAMD4B, SRP72, ZNF10, ZNF208, TP53BP2, UMAD1, ERI3, CROCC, RNMT, SASH1, IP6K3, IFI16, PPP6C, ACP7, PAQR4, STRADA, ANKZF1, RIOK3, SLC30A5, HBP1, NUAK1, BACH1, CCDC47, NFIA, ENOSF1, ARL13B, GIT1, SDHA, PDE7A, ANAPC16, ZNF84, APBB1, YWHAE, DLAT, POLR2J3, CEP164, HMGXB3, TRPC1, CNST, CCDC62, DDHD1, ZZEF1, POGZ, SOX2, NDRG2, C14orf132, TECPR2, TCP1, ITGB3BP, HNRNPC, AFMID, TBCD, C5orf15, RPL9, SMG9, SRSF2, DPH6, CCNH, RBM28, DHX38, TMEM14B, VEZF1, ACYP1, ZMYM6, ZDHHC2, SEC31B, PNPT1, H3-3B, GGA1, MARCKSL1, SLC27A1, SETD2, SPIDR, CLCN2, NFYC, LTAP1, MYO10, RER1, IL10RB, BAG2, ACTB, HTT, MITD1, ZNF462, PTBP1, ACTR1B, SYNE1, FAM91A1, DAPK2, QDPR, TNKS, HCN2, PI4KB, NAP1L1, NDRG1, ZNF814, ZFAND4, PLAA, ZNF143, SRGAP1, NCAPD2, MT-ND5, YAE1, KDM4C, IFRD1, XRRA1, CDK12, RNPC3, ERICH1, KEL, FER, PDPK1, NFIC, CDK17, L3MBTL1, CDH19, MXD4, UBN1, ATP8A1, GTPBP6, WASL, IDH2, LAMTOR1, CRLS1, GABPB2, MSMO1, PLEKHM2, CNTNAP2, CCDC30, ARRDC3, DPM1, ARMCX5-GPRASP2, ZNF333, TVP23C, HACL1, NAALAD2, EXOC1, ELP3, UPF3B, KCNIP4, PRDM2, AP2A2, FRMD4A, MPP2, DST, IFNAR1, POM121, CCM2, STARD13, SCP2, TOX4, ARAP1, FBXO32, FBXW2, CDH11, RB1, ZGRF1, LTN1, HNRNPL, TTC3, CCT3, RNF146, HECTD1, NFATC2IP, VEZT, ZNF782, TMPRSS5, NASP, TXNIP, PJA2, CD47, PRH1, HIP1, CCDC82, LUC7L3, NAA16, ATG14, YWHAZ, RAP1B, ZNF559, PTCH1, VGLL4, PRP4K, KANSL1, ZNF713, MTMR7, EGLN3, ERCC5, EP400, SEPTIN4, TRMT11, CEP290, CAVIN1, STYX, CCT6A, PAN2, SPACDR, PDPR, MSH2, ADARB2, PHAF1, CPEB3, SWI5, THRA, UFM1, ZNF483, HNRNPR, TSGA10, KLF3, ATAD2B, CLU, SMYD3, INO80, FBXO7, SBNO1, TBC1D13, RNF125, ARHGAP12, ARSB, BCO2, IGSF8, PILRB, SND1, YJU2B, MYO9B, TMED4, KCNJ10, LRRTM4, YPEL2, IVNS1ABP, NDEL1, FECH, ELOVL5, KIN, MCPH1, CPQ, ATPSCKMT, SERINC1, CPM, BACE1, SHB, PCSK6, H3-3A, CACYBP, GRB2, COQ4, ETFDH, CA2, ADAR, USP7, ARRDC2, ARHGEF7, FKBP3, MED1, OSBP2, VTA1, EPRS1, XPOT, SLC6A15, LRRC1, SPATA6, SCLY, CREB3L2, DSCAML1, C2CD3, PMS2, PPFIBP2, ZNF445, UBE2V1, TAF11, PHLDB1, SNX5, PPP1R3E, BKGD, FYCO1, NCKAP5, PDS5B, DNAJC16, RNF144A, NCOA7, BDP1, NFKBIZ, COG4, EEFSEC, AKAP9, RABGEF1, PLXND1, ABCB10, NFIX, ZNF540, ZCWPW2, FNBP4, ZNF141, ERCC8, TANC1, MTF2, XPO1, ATG12, COL16A1, SHOC1, PTGES3, CLIP4, NUP43, EPM2AIP1, ATF4, PPID, KLRG1, SPECC1L, TTYH2, JAK1, HMBOX1, ZNF197, ZNF594, KLHDC10, MNAT1, DHX30, TYW1, LEMD2, H2AC6, USP11, PEG3, WDFY2, SPG7, INSYN2B, SBDS, INTS6, CNDP1, TSPAN3, NCAM1, TNS2, EFHD1, TAFA5, ECE1, GDAP1, USP31, ARL17A, PAPOLA, MAK, BCOR, TRIM9, NKX6-2, TNIK, TMT1A, TMEM151A, SLC12A2, HS6ST1, PRRC2C, MPHOSPH10, SH3TC2, DTD2, LRIG3, PIGU, CTBP2, VPS4B, LTV1, SHMT1, NMRK1, RAPGEF3, ZNF652, XIAP, ADAP1, DZIP3, ADAMTS14, NRBP2, ILF3, YWHAG, PPP2R5A, INPP1, SAMD12, MARF1, SPHK2, SEM1, MTG2, NMT1, LACC1, CCP110, LRP4, MAP2K4, DIS3L, MAPRE2, SORCS2, PLD3, JAKMIP3, SYNCRIP, PLA2G6, TARS3, ZNF347, ANKRD36C, GRAMD2B, RAB9A, EIF4H, PLGRKT, S100B, CORO1C, RHOU, PIM3, CIRBP, ZNF302, SCHIP1, CSMD1, EEF1A1, RANGAP1, KIF1A, PTGDS, PEBP1, HADHB, DDIT4, TAFA2, SUN1, U2SURP, GPI, CCDC14, SIK2, CASP8AP2, LSS, PRPF8, G2E3, GTF2F2, CC2D2A, LPP, SAMD8, GALNT6, TCEA1, PHF2, PRCC, POLR2F, MED15, EIF4E2, CCNE2, SON, ZBTB7A, TMEM33, ZRANB3, CDC14B, RNF20, GJB1, PPM1K, NECTIN3, RTKN, DPP6, CXADR, IRAK2, ADGRL3, RIF1, MLLT3, FCHO1, USP32, ZNF430, TMEM168, RHOB, ITGB8, MINDY3, TUT4, PLCG2, PCGF5, UBE2J2, RPS24, EEF1G, FAM227B, RAP2A, H6PD, APH1B, PHF21A, RBM12, GRM3, ZCCHC2, WDR41, TEX2, CSNK1E, SPIN1, SNAP23, RAB6A, TATDN3, SPRED1, EXOSC6, MLLT10, AASS, PRPF38B, ANXA5, FXR1, LRRC58, MFSD6, GPATCH2, BBS9, TPPP3, SHANK3, BRSK1, RPL27A, TMEM94, DUT, KANSL1L, CDC5L, MYO15B, HP1BP3, RAD54L2, PPWD1, SLC60A2, THEM4, MVP, RB1CC1, TOPBP1, SORT1, TMEM131L, ELK4, ANKRD36, SNX9, SRSF4, RPS20, PHTF2, ZNF490, TFEB, SLC9A8, SNX19, IFT88, RCN2, AGL, NUP93, SEPTIN10, CPNE2, RTF2, ARFGAP2, RYBP, ZNF76, PCNX4, GNAI2, SNRNP200, NEK3, ELMOD2, GARNL3, GAS7, PPFIA1, SELENOT, NDUFAF6, CCNL1, CDKL1, SEMA4D, MAPK14, LDOC1, IGF1R, PLPP3, ANP32A, HSPA1B, DECR1, KMT5B, EIF4B, CNN3, EEF2, PEX5L, ZNF235, GTF2IRD2B, MRPL43, UBE3A, CRCP, AGPAT3, PPP3R1, EFS, ZCRB1, KDM3B, GMCL1, PTPRD, CETN3, UPF2, C9orf85, INSIG1, UGT8, CNOT6, HAUS6, ATXN1, RPL4, SPATA13, EXOC4, EIF3J, PTPN12, HSPA1A, EBF4, NSUN2, ST3GAL6, LRRC40, GPBP1, CNBP, DGKD, ZMYM5, MYSM1, ZFYVE16, SRP19, RUFY2, CDIN1, DHX36, LMBR1, TRPV1, ABHD17A, TMEM248, ARID5B, AHR, ENY2, FGF1, LDLRAP1, SCAMP1, CALD1, GCC2, DOCK1, UNK, FKBP4, SMIM14, PIGN, CADM4, SIRPA, LLGL1, ZNF528, TMEM43, PRPF40A, CCNY, B2M, SOCS6, DENND1A, ATP1A1, NKTR, LYRM7, BBX, SYNJ1, ALG5, SPCS3, PKIG, EMC2, ERBB4, FKBP8, LATS1, SECISBP2, SLC6A1, RHOBTB3, HSD17B12, ZBTB16, UACA, ARMC1, BRCA1, SELENOP, CDKN1C, ZSCAN30, PRKCQ, ZFC3H1, YME1L1, APOLD1, BTBD8, SLC2A12, FANCB, PRPF3, ATF6B, TPM4, LRP2BP, FAM135B, ZNF706, ELF1, TCF25, SLC25A36, DDX52, TBC1D8B, DCP1B, CEP44, TTYH1, CAMK2D, GPRC5B, KIZ, TGS1, ACSL1, BMPR1A, KCNJ2, DNAJB4, SUPT6H, FMN1, MKRN1, DAZAP2, GCSH, RCC1L, DYNC2I1, LMF1, UBE2D3, HDAC4, FXR2, FANCC, GOLGB1, GPATCH2L, ACAD11, CPEB2, ATP11A, NSRP1, HMGN2, CFAP97, CNOT9, PAIP1, WBP2, IFNGR2, KLHL9, GTF2H3, TRMT61B, FUS, ATF7, AKAP19, TMEM98, MBNL1, STK38, RBPJ, IL3RA, KIAA0930, SCARB1, GTPBP1, GSTK1, FMR1, ZC3H12C, PRR18, DNM2, NOL4L, NAPEPLD, TRIP11, CTDNEP1, UBE2E3, ATP6V1D, SPARC, TBC1D2, MAP4K3, NUS1, FBXO21, PTPN2, GNPTG, ROBO1, NPIPB5, CHERP, PLLP, NAV2, ADAMTSL3, CD46, ZC3H13, FAM221A, TIAM2, MOG, ARRB1, ZBTB4, AMPD3, PLOD3, ATAD1, STK39, SRSF11, ANLN, WAC, DNAJB11, NUDCD3, PPP1CB, SRGAP2C, PNISR, CHORDC1, SLC22A17, ARHGEF18, PPIP5K2, DNAH12, MAT2A, NUCKS1, RETREG3, USP8, COA5, COPA, TLE4, PPP1R10, ABHD3, RPL37, DNAJB1, SDAD1, ATF1, L3MBTL4, DPP8, DNAJC1, PPFIA2, ROGDI, BANP, CARNS1, ALDH6A1, GABPB1, HBS1L, MVB12B, CLEC16A, IRF2, RPL41, FRS2, FBRSL1, LRRC37B, PAAF1, DYRK1A, YTHDF1, WDR45B, BCL6, CCSAP, HOOK2, C9orf153, AMY2B, GSTO2, KLK6, SETX, RAB3GAP2, TRIOBP, PRELID3A, EIF5A, PRRG1, LIPE, KDM6A, AIMP1, MITF, ACTR3B, DDX42, CEP20, TMPO, MED24, TFCP2, LMBRD1, ACVR2A, CYP7B1, KIF5B, HEPACAM, FAM171A1, TXNL4B, MAPK1, NME3, TBC1D32, MDN1, HMGN3, DUSP16, BAHCC1, ODF2L, INTS2, HSD17B7, KATNAL2, CCDC144A, OLIG2, SLC39A9, SYMPK, MINDY2, BLZF1, CTNND1, EMSY, SGK2, MEGF10, ZHX2, RCC2, GIGYF1, DLG1, LBR, SGK3, PPP4R2, CCNL2, EFNA1, SYNJ2, CPEB1, PIK3CB, HSP90B1, STIP1, SNX22, DHTKD1, TAOK3, POLI, UBAP1, ERMARD, SEMA3B, SPNS2, PSRC1, ZNF573, GCNA, FKBP5, FBXO38, SFPQ, DOCK10, MORF4L1, PLIN3, RPTOR, POLR3A, MTFR1, BET1, SELENOI, ZBTB37, SLC22A23, LCOR, SPATS2L, SMAD7, IFNAR2, PTPRJ, DSTYK, PCM1, PLPP4, WDR82, IKZF2, ZBTB17, BOK, TMEFF1, EFR3A, ADAMTS4, DGCR2, HTATIP2, PTCD2, NPHP3, CXXC4, SDF4, HPS4, RNF13, RALBP1, STX6, ATG4B, AHSA1, PTPDC1, USP36, SLC35A1, TRIM62, CADM2, GREM1, GMPS, ARHGEF10, RBM25, SEC23IP, BAZ1B, ARHGAP22, PMF1, PSMB1, SMARCA4, BCL2L13, PPP6R2, C1QTNF3, UBA1, SDHAF2, NELFCD, PYROXD1, GDI1, CDK6, RTF1, MKLN1, GSTO1, GINM1, TWSG1, EXD3, RBM14, LENG8, FAM53B, ZRANB2, CLCN4, CLN6, ADCY5, NRBP1, EPN2, USP16, SPECC1, TCP11L2, DNM1L, PSAP, MYO5A, IREB2, ADAM12, OPALIN, GNAO1, CTDSP2, RNF213, SMAD5, RRAGD, CD22, ANAPC4, PPARA, DCTN1, GOLGA1, KHDC4, MAD1L1, OFD1, PFDN1, RPLP2, SLC38A2, NHLRC3, KLHL21, DNAJA1, DYNC1H1, SLC35E4, GPR135, FAM177A1, PEX6, PDE6B, TMEM41B, SRPRB, NUFIP2, EHBP1, HNRNPF, DENND6A, AEBP2, RASGRP3, TIMP2, ZNF721, ANAPC7, SGMS1, TRNAU1AP, PARP6, G3BP2, NEMF, PRMT3, UNC79, STAU1, BOD1L1, EZH1, DBF4B, FOXN3, TRMT10B, ZNF365, CNTNAP4, PDZD8, PIP5K1A, RBBP6, INTS7, SOD2, LMBRD2, ZNF780B, TSEN15, TTLL3, HPS5, STMN1, EXOC7, INF2, FLCN, ORC2, CPLANE1, ZKSCAN1, TTC14, ATG3, RHOBTB1, CMC1, BNIP3L, LMTK1, RILPL1, TMF1, THBS2, UBE2O, ACER3, TMEM184C, CMTM4, MBOAT2, FAM185A, ARID1B, CRELD1, BRPF3, DNAJB12, PABPN1, ZNF25, YTHDC1, DSEL, HACD1, PIK3IP1, AGGF1, MT2A, BCL2L1, METTL2B, NCBP3, SGIP1, PKP4, TRIM13, PIGT, NSUN6, UBE2B, FDFT1, ARHGAP17, TWF1, IDS, GNE, PAG1, MAP7, CAT, IKBKB, CEP85, PALS1, MSI2, IQCJ-SCHIP1, MGAT5, ALS2, NUP54, C6orf62, SPAG16, FNIP1, FAIM2, EVA1C, SRRM1, SLC5A11, BRD1, TMEM140, LANCL2, UBAP2L, CD81, ATMIN, RSPRY1, ANKRD44, SUN2, CLPX, CYB5R4, ULK2, HIPK3, AGO4, BTAF1, IQCK, ICE1, SHC4, FYTTD1, ZFP37, TSC22D3, CSMD2, HIKESHI, MAGT1, DENND11, RNF170, MPDZ, KDM5C, TERF2IP, FARS2, TMCC2, ZBTB25, CES4A, MAP2K2, ZIC1, ZFAND5, WDR73, MAP2K5, KMT2A, ECHDC1, SPPL3, UCHL5, RPS27, PUS7L, STAT2, KIF13B, CEP192, RBM17, AHCYL1, NTPCR, EVI5L, PCYOX1, CDH13, SLC25A27, RORA, PRIMPOL, DBT, METAP1D, CLN8, MID1IP1, RBM48, LUC7L2, HERC1, RPL38, SFMBT2, TULP3, SLCO3A1, DRG1, RAB4B, GALNT15, TBC1D12, RPS11, ZSWIM7, DDB1, PPIG, GRB10, HSPH1, AIG1, LMAN1, MICAL3, MT-CO1, RRP1B, SEMA3C, KLF15, KAZN, ATXN7, CAMK2N1, RBX1, FOXP1, SLC4A1AP, ZMAT1, COX19, GOLGA4, CDC42BPB, CAMSAP1, AKAP11, SEMA4C, GRIK4, ACTR2, PREPL, DCUN1D5, RAB5B, PFKFB3, PNN, DNAJB6, ATOSA, CPNE1, DVL3, ASCC2, SLC7A14, NDUFS1, PELP1, SH3PXD2B, RC3H2, PDE4D, TMCC3, SLC25A37, LCORL, RFX3, NEURL1B, BMPR2, KNOP1, EEPD1, SRSF5, KIAA0586, GALK2, S1PR5, ITPK1, ACSS1, DYNLL1, SH3RF1, BCL2L14, PGBD5, UTP23, NFKB1, CBX7, BMS1, XPC, TP53TG5, PRIMA1, WDSUB1, RPS8, GGCX, SEPTIN2, NUP210L, PACS2, AP3D1, MPHOSPH8, SENP5, PREX1, DIPK1C, CERS4, PICALM, MAP1A, EFCAB14, BCAP29, TALDO1, WBP1L, PRR14L, COL9A3, EEA1, TRAPPC12, TMEM273, PACRGL, HNRNPK, ANGEL2, CCZ1, CPB2, GIPC1, PEX2, PRPF40B, ZNF577, ARFGAP3, GRID2, PPP2R3C, CEP350
